Paper: PMC6033340
Gene lists read by software from the paper's tables and supplementary files (Rummagene). Names were converted to human gene symbols, whatever the organism studied; row order is not kept.

Column: oncotarget-09-28337.nxml--Unnamed_1
Caption: in KD, 39 genes imposed on 97 hypermethylated loci and 1,664 genes imposed on **2**  Hypermethylated CpG loci selected using network-based enrichment analysis and methylation levels (%) that were technically validated by pyrosequencing in KD patients (n = 24) compared to normal control subjects (NC; n = 24)Gene SymbolBTLACD247CDC25BCTNNB1ETS1LTANFATC1PDCD1RUNX3SYKRARG
Genes (11): BTLA, CD247, CDC25B, CTNNB1, ETS1, LTA, NFATC1, PDCD1, RARG, RUNX3, SYK
